Paper: PMC12814400
Source: Rummagene, which extracts columns of genes from supplementary tables. Genes are given as human symbols even where the study used another organism, and not in the table's order.

Column: RA-016-D5RA07339A.nxml-Table_1-Unnamed_0; RA-016-D5RA07339A.nxml-Table_2-Unnamed_0; RA-016-D5RA07339A.nxml-Table_3-PS; RA-016-D5RA07339A.nxml-Table_4-PS; RA-016-D5RA07339A.nxml-Table_5-Unnamed_0; and 6 more
Genes (6): C3 C6 C7 C5 C2 C4A
